Paper: PMC5485955
Gene lists read by software from the paper's tables and supplementary files (Rummagene). Names were converted to human gene symbols, whatever the organism studied; row order is not kept.

Column: ijms-18-01131.nxml--Gene
Caption: administer “the right dose of the right drug to the right patient” [74]. In **Table 4**  Main genetic associations with response to anti-hypertensive drugsNEDD4L, PRKCA, GNAS-EDN3, TET2, CSMD1, HSD3B1ADRB1CYP2D6GRK4SIGLEC12, A1BG, F5CAMK1DADD1
Genes (11): VHL, CYP11B1, CACNA1H, HSD11B2, PDE3A, CACNA1D, NR3C2, RET, KCNJ5, CYP17A1, NF1

Column: ijms-18-01131.nxml--Nearest_Gene_s
Genes (26): ATP2B1, HFE, MECOM, MAP4, PLCE1, NOS3, ADRB1, MOV10, EBF1, ALDH2, FGF5, CYP11B2, ZNF652, ENPEP, SLC39A8, CABCOCO1, AGT, ADM, PIK3CG, JAG1, UMOD, PLEKHA7, SLC4A7, SH2B3, GOSR2, ULK4

Column: ijms-18-01131.nxml--Genetic_Association
Genes (5): CAMK1D, ADRB1, GRK4, ADD1, CYP2D6
